Source: Rummagene, which extracts columns of genes from supplementary tables. Genes are given as human symbols even where the study used another organism, and not in the table's order.

Genes (18): ALK, APC, ATM, AXIN2, BARD1, BLM, BMPR1A, BRCA1, BRCA2, BRIP1, BUB1B, CDC73, CDH1, CDK4, CDKN2A, CHEK2, CYLD, ELAC2
Column: pone.0133020.s001.xlsx-Sheet1-S1_Table_Cancer_Risk_Genes_from_the_Cancer_Gene_Census
Caption: amplified DNA was captured with a germline sequencing panel containing 90 cancer susceptibility genes (**S1 Table**)  Cancer risk genes from the Cancer Gene Census.(XLSX)  Click here for additional data file

Genes (18): DDB2, DICER1, EGFR, EPCAM, ERCC2, ERCC3, ERCC4, ERCC5, EXT1, EXT2, FANCA, FANCC, FANCD2, FANCE, FANCF, FANCG, HSD17B3, HSD3B2
Column: pone.0133020.s001.xlsx-Sheet1-Unnamed_1

Genes (18): FH, FLCN, GPC3, HNF1A, HRAS, KIT, LMO1, MEN1, MET, MLH1, MLH3, MPL, MRE11, MSH2, MSH6, MUTYH, NBN, NF1
Column: pone.0133020.s001.xlsx-Sheet1-Unnamed_2

Genes (18): NF2, NTRK1, PALB2, PDGFRA, PHOX2B, PMS1, PMS2, PRF1, PRKAR1A, PTCH1, PTEN, RAD50, RB1, RECQL4, RET, SBDS, SDHAF2, SDHB
Column: pone.0133020.s001.xlsx-Sheet1-Unnamed_3

Genes (18): RAD51C, RNASEL, SDHC, SDHD, SMAD4, SMARCB1, SRD5A2, STK11, SUFU, TP53, TSC1, TSC2, TSHR, VHL, WRN, WT1, XPA, XPC
Column: pone.0133020.s001.xlsx-Sheet1-Unnamed_4

Paper: PMC4524609
